Paper: PMC11180799
Gene lists read by software from the paper's tables and supplementary files (Rummagene). Names were converted to human gene symbols, whatever the organism studied; row order is not kept.

Column: Table2.XLSX-Supplementary_Table_S2-cellular_senescence_marker
Genes (983): SUMO2 TGFB3 GRIK2 CPT1C CLCA2 GRN CUL4B CAV1 MEOX1 EIF2AK3 KCNJ12 NSMCE2 RACGAP1 RHOA ATM NSUN2 GAPDH CLSPN STAT5B XAF1 ARID4B CRISPLD2 CKAP2 FOS HS2ST1 HDAC2 COMP PINK1 PSMB5 ENO1 MYD88 HLA-B BIN1 KDM1A IGFBP5 DDIT4 PDGFB SSX2 PGR ZDHHC3 KDM6B BAZ1A RAD9A DLC1 ME1 BRCA2 DUSP16 XPC OTX2 TBX2 KDM4C ETS1 THRB MEN1 SIX6 PML ATXN10 E2F4 LY6D CARF PPP2R1A ZKSCAN3 PPP3R1 FSCN1 MDP1 KIF2C ZMAT3 HNRNPC PI4KB PAK4 WNT5A CXCR2 JUNB YWHAB TSC22D1 WNT16 MAP4K1 BMPR1A STUB1 RAD21 SKP2 SOX2 TLR4 TERT MAP3K7 RAD23B STK4 MAP2K6 ROMO1 TLR2 PRKCH NRF1 IGFBP1 TP53INP1 EIF4EBP1 CALML3 CCND2 BCL3 JPT1 PPID ATF6 PRMT6 SPARC PRKAA2 HDAC3 BRD4 DIRAS3 ING1 RANBP9 HIPK1 CNOT6 BNIP3L FIS1 DGCR8 GNMT HIPK3 E2F1 ATG7 ESR1 GADD45G PPP2R5A RBX1 PNPT1 TYMS TSC1 CALM3 RECK ANLN SOD2 SQSTM1 MAPK8 CBX8 E2F2 FBXO22 SOX1 BCL2L2 UBE3A GPC3 RELA GSK3A RAN PIK3R1 STAT1 HDAC4 SOCS1 AAK1 CALML5 ATP6V0C PRKN TPR FLT1 CLPP TSC2 SMARCA2 PIM1 SNAI1 LATS1 PRKDC CGAS MAPK11 PAK2 PIK3CB PHGDH SOX4 IKBKG BUB1B FBXO5 HYOU1 MET NDRG1 IL24 EPHA5 BCL2L1 PIK3R5 TOP1 ZMPSTE24 ORC1 TIMELESS PPP1R13B HSP90AB1 NOX1 HNRNPAB ITPR2 IL1A HLA-C KCNA1 CDKN2B DNAJA3 PIK3R3 MAD1L1 NFKBIA ABI3 AHR CHEK1 LAMP2 UHRF1 HNRNPA3 PARK7 IL6 KDM5B EP300 CCN6 SUMO3 TLR8 CCND1 ENTPD7 NRSN2 SDC1 TP53BP1 E2F7 ILF3 ACLY NUDT5 NLK SRSF2 SLC13A3 PRKCD EGR2 RB1 ELAVL1 TGFB2 TRPM8 PIK3R2 PBRM1 SRF KDM4A STK40 IRF7 ERVW-1 SIRT6 CTNNAL1 PTPN1 FOXO3 SLC31A2 GSK3B WNT7B VENTX CDC6 EGLN1 MAGEA2 MCM7 AURKA PLK2 KIFC1 PRELP ITGB3 MATK BMAL1 SYT7 VDAC1 TRDMT1 HTRA1 RACK1 CALML6 NFKB2 IRF1 GLI1 HSPA2 SELENBP1 TMEM9B CHEK2 ATG5 ANAPC1 NIPA2 PIR OPA1 PARP1 UTP6 CCN2 ETV6 NFATC2 MDH1 BMPR2 SMAD1 MARCHF5 SGK1 XPO1 CDKN1C ARID1A EEF1E1 ID2 RHEB RRAS2 RRP8 INCENP MAP3K14 LCN2 MARCKS KLF4 HOPX FERMT2 PIN1 DYRK1A MMP7 STK32C MYCN STN1 RRAD WNT1 LIN9 HBP1 NLRX1 NEK2 FXN ITPKB MED12 SIRT7 CTSB FGFR1 SERPINE1 MAP2K4 JAK2 XIAP CARM1 MCRS1 BRAF CDKN1A PLD2 CDC7 MOB3A BRCA1 SLC25A6 HLA-E NF2 PAPSS2 HIPK2 SMAD3 ATP6V0A2 PPM1D VDR SPOP PON1 NOTCH3 NCAPH2 ATG12 EZH2 CCNB1 SOX5 SRSF1 CDC25A AKAP4 KEAP1 HLA-A POU5F1 SENP1 RNASEH2B HDAC7 TOM1 MAP2K7 PSMD14 MT1G PHB1 TFDP1 PRODH RPL11 MAPK9 RARB APEX1 PAX8 CIP2A NOLC1 HRAS B2M RTN4 DHCR24 POU3F1 SELENOH WEE1 ALKBH3 UBE2C ALOX15B SYT1 MDC1 ARF1 FOXA1 MXD4 IGFBP3 NFATC4 MAGEA2B KDM2B PAWR SERPINB2 SYK VASH1 SIAH1 BECN1 LRRK2 VCAN MAF TPX2 SMURF2 CYBB CDCA2 ZMYND11 CTNNB1 CYB5R3 TNFSF13 CDK5R1 MSN IFNG HSPA1A CCNE1 ATRX AKT2 H2AX AGO2 ZNF277 CCNB3 AGR2 TBPL1 GRPR RBPJ BMP4 SMARCB1 RRM1 ERRFI1 SPIN1 BMI1 TRRAP CTH CXCL1 CCNA1 UBE2V1 GDF15 FGF21 IGF1R GTSE1 YEATS4 PLK1 DNMT3A TWIST1 STIM1 NUAK1 PRKD1 EWSR1 CASP2 MDM2 TGFBR2 NFATC3 YAP1 GGCT BLK ANXA5 ALDH2 WSB1 DOT1L RBM39 PTPN6 CAPN2 PPP1CA ASF1A MVK KIF11 TRPM7 KL PMVK SLC16A7 TIGAR RECQL4 HOXA9 ATR E2F3 HIPK4 RBL1 SMAD6 SAMHD1 NOX4 TAGLN FGFR3 PSMA5 CTSD TBK1 LIN54 TXNIP FANCD2 LIMA1 ESPL1 ITPR3 HLA-G VDAC3 ABCC6 ME2 FOXO1 CBX5 MRTFA WRN TGFB1 PATZ1 CALML4 CCL2 MAPKAPK2 BHLHE40 EPAS1 KAT5 S100A6 PLA2R1 HSPA5 NUAK2 SLC5A2 PDIK1L SPI1 SPAG9 LOXL2 PDCD10 ELOA UBTD1 VDAC2 PIK3CD CHAF1B HNRNPD KNDC1 ZNF207 FBXO31 CDKN1B CYP26A1 CIT SLC52A1 HDAC1 ING5 RPS9 SIK1 TXN ITPK1 NRAS STAT6 ITGB4 AKT3 PYGL ID1 HMGA2 NFKB1 ALDOA GATA4 ZNF217 CITED2 HEPACAM TP53I3 SLC25A31 MAP3K5 BAP1 RASSF5 SLC25A4 KAT6A HMGCR FGFR2 TP53BP2 HAUS4 AKT1 CDC45 CALM1 NFE2L2 COX5B HIRA MIF RBL2 POT1 RBBP4 NBR1 LAYN BCL6 ZFP36 GKN1 CDK2 SLC25A5 TACC3 RCC1 NDST2 MEF2A CAPNS1 DIDO1 KRT19 MAP3K6 AGT DICER1 FZR1 NANOG BLVRA CHUK FBXO4 RSL1D1 SMC5 TPP1 SUZ12 MEIS2 GJA1 DPP4 CXCL8 PEBP1 HAS1 LMNA RAD9B MME PRPF19 SIX1 SMC2 ERBB2 ACER2 USP1 BCL11B MAP3K3 PIK3CA MUS81 AKR1B1 ITPR1 MNT DUSP21 EIF4E ATF3 DEPTOR RRM2B AR PSMA2 IFI16 DUSP3 TNFSF15 SMG1 DUSP6 MAGOHB SORBS2 SP1 NEK6 ZFP36L1 GNG11 KRAS FASTK MITF TRPV4 TYK2 BTRC WWP1 CCNE2 HSPB1 MAPK14 HUS1 DPY30 IGFBP7 OGT MAPK13 CDK18 PES1 DHRS2 NADK NHEJ1 CAVIN1 MMP9 RAPGEF4 HSPA9 ARID1B PPP1CC NF1 FOXQ1 SRC ING2 LIMK1 AXL CENPA RELB MCAM CD82 FOXP3 PEX19 DNMT1 SOD1 SIRT3 IMMT TGFBR1 PPM1B WIF1 SETD1A PTK2 MAD2L1 CALR HMGB3 IRF3 UBE2N MVP MAVS SIRT2 SFN RASSF1 FOXP1 TEAD1 TP63 MYBL2 DKC1 ECT2 PIK3C2A ATG4D MYC CLU SMC1A PPP3CC MAEL CACNA1D OGG1 CEBPB ASXL2 SIN3B HSP90AA1 CBS GRK6 BMS1 FNTB RAF1 FASN MAP2K3 MAPK1 PTTG1 PPP1CB CHD5 ZEB1 HJURP ORAI1 MRTFB RUNX1 HMGB1 PHB2 PDZD2 NBN ADCK5 PELP1 NPM1 MORF4L1 TRIM28 MNX1 DMTF1 MCL1 ASAH1 CDKN2AIP DNMT3B DDB1 MRAS YBX1 TGFBI IL1RN DDAH2 ECRG4 TOPBP1 ARG2 UBE2I ARPC1B CREG1 PURB TGFB1I1 CNOT6L CKB HNRNPA1 ACKR1 UBE2V2 TOP2B VEGFA ZMIZ1 LGALS3 HMGA1 RAD1 ULK3 CDK5 RNASEH2A HSF1 CSNK2A1 RAD51C CD28 PSMB1 RBP1 MECP2 LPAR1 STAT5A MAPKAPK5 PLA2G2A G6PD MAP2K1 GEMIN2 GADD45A ATF7IP TLR3 MUC4 CCND3 NEK9 PRMT1 YY1 DHX9 SMARCD1 MINK1 SMAD5 NTN4 NR2E1 FERMT1 RUVBL2 NUTF2 AURKB TP53 CBX7 TTK RPTOR NQO1 PPARGC1A KIF20A LBR RRM2 LPAR3 PDPK1 CUX1 INPP4B CDCA4 EPOR AKT1S1 CDK2AP1 CPEB1 PDCD4 CEBPG FXR1 GADD45B PPARG TOP3A RAD50 LIN52 CSNK1A1 SALL1 PTEN GRK4 MAST1 NUP62 CALM2 NR1H2 TLR10 MST1 RAP1GAP ZFX ZFP36L2 EHF CD40LG ITSN2 EIF2AK2 SREBF1 MYLK SIRT1 MAPK10 METTL14 JUN RPS6KB1 NEDD4 CCNB2 CDK1 HK3 P3H1 TFG ETS2 NCAPG2 FDPS CDH1 AKTIP TRA2B NACC1 BUB1 ENG FOXO4 P2RY14 SUV39H1 PRKD2 YPEL3 IRAK4 KDR EHMT2 SAT2 PPP3CA CDK4 BCL2 TRAF3IP2 PDCD11 WIPI1 ATG10 PITX1 MAPK3 CAPN1 MDK CDK6 TEAD4 HELLS MYBBP1A BCLAF1 NAMPT SUPT5H ABCB1 BTG3 ATG16L1 EIF4G2 MAPK12 WT1 ATRAID OXTR MTHFD2 E2F5 BAG3 CDKN2A MCM3AP GRSF1 IRF5 TERF2 PEA15 GMNN PROX1 SMAD2 KSR2 SFRP1 DDB2 RNASEL MOS MCU GMPS RASSF4 PINX1 NEK4 YWHAZ NOTCH1 BTG1 RPS14 SPHK1 RBP2 FOXD1 BRIP1 MORC3 MAP2K2 PTGS2 KIR2DL4 ABI3BP ILK PPP3R2 EID3 PPP3CB ERCC1 HLA-F HMGB2 ZCCHC10 ZNF148 FOXM1 DAO LOX PCGF2 HIF1A MTOR MTDH ESRRB STAT3 CD34 SRSF3 TBX3 TWIST2 USP28 PPIB LEO1 WNT2 DEK ABL1 CCNA2 LMNB1 ENDOG ARID3A ASPH ARRB1 MKRN1 DUSP1 FBXW11 NEK1 DTL LATS2 EGFR BTG2 SMARCA4 RBM38 SMC6 STAG2 SENP7 NFATC1 EPHA3 LIN37 RRAS BIRC5 CEACAM1 NINJ1 BRD7 HIVEP1 MRE11 IL1R1

Column: Table2.XLSX-Supplementary_Table_S3-cell_proliferation_gene_set
Genes (23): TOP2A CCNE1 FOXM1 MKI67 MCM5 PCNA HMGB2 CCNB1 AURKA MCM4 PLK1 MCM3 TYMS DEK ZWINT H2AZ1 E2F1 MYBL2 BUB1 CCND1 MCM2 FEN1 MCM6
